Paper: PMC5568345 (part 4 of 5)
Source: Rummagene, which extracts columns of genes from supplementary tables. Genes are given as human symbols even where the study used another organism, and not in the table's order.

Column: 12864_2017_4001_MOESM4_ESM.xlsx-Sheet1-Unnamed_19
Genes (2406): SACK1C, STAP2, ECHDC1, SCNN1A, SOCS4, MNDA, KLF7, PSMD2, BCL3, NUMB, LUC7L2, TUBB1, CPNE8, MORC2, EIF4A1, F7, DPP3, FMOD, LAPTM4B, FOXP1, COMMD7, ART3, PCDHAC2, RARRES1, SLITRK6, USP12, HSP90AB1, UBC, NUF2, ARL4A, GPC4, THAP4, RIPOR2, CRLS1, TEX14, PARP9, F12, GPAT4, RNF217, ALDH18A1, CNTN5, RPS3, DEF6, CXCL16, UGT1A3, HAT1, SLC6A8, FBP2, DMBT1, ZNF236, RASGRP3, SAT1, ABCA6, MDH2, TBC1D12, CXCL6, SH3GLB2, LIMK2, TRIM40, SKP2, WHAMM, ACP6, SOX2, NUP160, CMC4, DTD1, NIT1, SIRT4, AP4B1, TBPL2, C10orf88, SLC35A3, LRRC8C, RSAD2, EBAG9, KLHL13, RPL3, AS3MT, ZNF92, IRAK3, TAX1BP1, UPK1B, SLC25A16, SMPDL3A, RRM2B, SNRPN, PAFAH1B3, HTATSF1, PDIA3, GPM6B, POLD1, RAD18, POLI, CNTROB, ZNF853, FCER1G, FCN1, PPP2R5A, CYB5A, PTGIR, ZNF684, TSPEAR, RPL17, MTMR2, CNTRL, ZFP36L2, HMGN3, TMEM65, RAB6B, KLF9, MTFMT, RDH11, CD82, TUBB2B, RAB13, IFT57, PLEK2, TAC1, SPAG17, ECHDC2, OSBPL1A, RIC1, FLRT2, HAUS3, BCAS4, PPM1L, SLC35B3, BBS7, BCAS2, HDAC9, FIBP, EXTL1, CHMP4C, ATP6V0A1, CA13, CALM1, EPHX3, FAM110B, CRY1, AP1S2, CCDC88A, SGO2, LECT2, NAPRT, FHL1, SYNCRIP, AKR1C8, SPC24, PARP14, TTLL1, LDHB, PCDH1, HAGHL, AHSA1, PTGES, NHSL1, ACOT8, C1QTNF2, JCAD, TTLL4, KIAA1549L, JAM2, POLK, ATP5F1D, PRKAB1, SLC35A5, GPR137C, OGN, ZFP37, ADGRL2, LRATD1, PTBP2, BHLHE22, TAMM41, TMBIM4, TRIP11, CDC45, BLTP2, STK40, IDO1, CST9, SVEP1, BCAS3, DGLUCY, TRIB1, SCMH1, SEMA6D, TGFB3, IDE, ATG2A, SRSF11, STMN2, TNFRSF21, MFSD6, PDE6C, CSTPP1, MMD, RFX3, BEX3, BTBD3, ECM2, COL3A1, PRND, GRIA2, AMD1, POLR1C, PRODH2, WDR81, CCL28, PHB2, EFNB3, RELCH, ZFP30, EIF4A3, CASP8, JAG2, TADA3, SAMD8, MTARC1, C6orf47, GRIK2, KMO, GFRA1, YARS1, ATP1A1, PDE4D, CEBPG, PKLR, TRIM45, DKK2, ESF1, POMT2, STARD3NL, GPNMB, IRF2BP2, SQOR, WASHC2C, GLYAT, CHCHD10, IGFBP2, PBXIP1, PLA1A, HERPUD2, AURKB, YIF1A, MBOAT1, PPP1R12B, NANS, OR10AD1, PPP1R14B, MAMDC2, SFXN2, ARSA, WASL, COXFA4L3, RNF39, SERINC2, TLK1, TWF1, CSPP1, SLC35D1, SDS, PRKAR1A, TRNP1, ZBTB18, COL17A1, IFT140, PCNA, AP3B1, TRIM37, TRO, PAFAH1B1, PAM, TLE4, ADNP, TCF7L1, TMCC1, ROBO2, RAB14, IGDCC4, UBE2A, RAB3GAP2, BRMS1L, BICC1, SOX11, SMAGP, DR1, CLEC11A, GPRIN3, NPEPL1, PARP2, HNRNPA0, SPAG7, SMAD2, SOX4, PTK2, TGFBR1, CDC14B, TVP23B, LTBP1, FAM171A2, THOC5, TRIM2, ZNF81, BEX1, SFXN1, PFKFB1, UGP2, DIPK1A, SEC61A2, CCDC86, UBE2M, BCAS1, AGTRAP, MAB21L3, ST3GAL1, NIPSNAP2, GOLGA1, ZSCAN9, BTNL2, BRWD3, HOXB6, MAPK12, U2SURP, SALL1, TNFRSF10A, CD24, TM2D3, KIAA1958, MARK3, CIPC, ITM2C, IGBP1, TLK2, ACTA1, SPARCL1, TRIM50, UBN1, EEFSEC, LTN1, NR2F6, TMPRSS15, GRK2, HBE1, PAN3, GGCT, ALKBH2, FSCN1, VEGFA, CYP2R1, XYLB, MUC2, RWDD3, KCNIP4, CDK4, SMPX, RASL12, GCLM, SEC31A, CLMN, NALF2, NDUFS8, CALM2, KLF11, RPL10A, NEFM, SLC25A38, YWHAQ, DIAPH1, AGTR1, GAP43, MLH1, CARMIL1, STK25, TRIM36, IL1RAPL1, AP2M1, GGT7, SLCO3A1, GDAP1L1, DNPH1, RPS4X, NUDT14, CYP4F2, GRHL2, METTL6, GUSB, COX7A2L, AFF4, PPM1K, NXN, AVPR1A, GSTO1, TMEM232, NHERF1, KLHL32, LYZ, LSR, FZD4, MON1A, CCDC171, NTAQ1, HMGB1, STAT3, FN3KRP, ARMC2, TUBA1C, ZFAND3, MTMR1, ALPI, ZNF331, ATP2C2, ABHD6, BLCAP, IQCB1, TMEM62, SDC2, HEBP1, PRKCZ, TPK1, TCEAL3, NT5C, NOL4, MAP4, VASH2, COX6B1, GSKIP, EIF4EBP3, ABCG8, CLTC, HYAL3, FAM162A, DCAF11, FZD6, CYP51A1, NOSIP, TMF1, MYD88, ACY1, HMGCR, WDR44, CIT, NCAPH, MFGE8, CD2AP, TMBIM6, CBX2, SNX8, CD48, SMARCA4, PARP15, PNRC1, ARPC3, CD44, LIMCH1, SLC25A39, DNAJB13, WWC1, MYLIP, TEC, KIF1B, ILRUN, KIAA0753, HNMT, DERL3, NOP9, PCNX1, BARD1, ARMCX6, WFDC2, TNNI3, CAT, AIFM1, ZBTB47, CASQ1, PPL, LY86, BRD8, TSLIG1, HIC2, GRIA1, CYP2J2, ALDH5A1, PARN, TES, SF1, RING1, CHKA, RAI14, ACTA2, RAD51AP1, ELOC, SLC4A7, NUSAP1, KRAS, NATD1, CASP10, GALNT17, DHRS3, CLIC1, DGCR2, ADCY9, LYPD6, TSPAN3, ASPSCR1, ROCK2, PSD3, RMND5A, LRRC26, ATP6V1B2, PTPRE, SSTR5, FABP7, BCL10, GRIA4, GANAB, RACK1, PLAC8, NGFR, ZFP91, SLC7A8, MAP2K2, PRKD2, SNRPA, IGFBP6, CCDC88B, RIPK1, CDADC1, ZFYVE26, LTB4R, NCALD, GATM, ORC4, RHPN2, DUT, RALYL, LRAT, SERP2, NIPSNAP1, BCL2L2, CXCL2, IL33, GAS6, NME6, NUDT11, GUCY1A1, RMND5B, ORC3, IFT38, ACADVL, TEAD1, MAPKAPK2, FBL, YBX2, PSME2, PAQR6, ST13, TXNIP, GGA2, RPL35, AOX1, DHDH, TMEM9, OS9, LAMA3, CLSTN2, LGALS4, PI4K2B, FN1, BCL2, NPM1, TMED10, PPT2, CYCS, ECE1, AGBL1, ALDH1L1, ALDH3B2, SEL1L, EVI5, RAB22A, HLA-F, SLC37A2, B3GNT4, XRCC6, CITED2, LACTB2, TNP2, HPS4, SLC39A7, MPDZ, ADCY2, SHOC2, SERPINA1, PDK4, TOP1, OVOL1, REPS1, TBC1D19, ZNF385D, GSK3B, NUCKS1, CCDC12, HHLA2, TM6SF1, DMXL1, ZNF774, TTC14, SCUBE3, IL6, GNE, THRB, C1QTNF7, STXBP2, HTATIP2, ATRX, MTUS1, GPHN, PSME4, BRAP, PPM1F, VKORC1, BLNK, TFEB, LARP7, UHMK1, PKIA, EZH2, COPB2, KCNT2, SELENOP, SPSB4, RPL10L, SLC26A3, AGO1, SRSF5, PLEKHF1, DBT, PTPN6, SEC23IP, KCNJ2, ERLEC1, ZNF496, PICK1, LIFR, VDR, TFDP1, EGLN2, TRA2B, CLDN2, TFRC, ZRSR2, KPNA7, ANGPT1, PCED1A, LETM1, RASL11B, ING4, NLRP1, CASP3, COX18, TRMT112, ADM, MARCHF9, COX6A1, UCHL1, LDOC1, ENPP6, ANXA8, TRMT10A, ACAA1, TECTA, EPCAM, RNF14, SOCS2, CA2, ZNF529, ALDH2, TMEM135, LGALS9, ALAD, CEBPA, VAV3, NARS1, CADPS2, STARD4, ELL2, BMP4, RPL5, NEDD9, UROS, TCF20, CAMP, FTL, LRRC17, HSP90B1, RAB34, MTRES1, KDELR2, PYCR2, RALB, SRP54, TIMP1, ACAD11, AKR1A1, FAM117B, LBP, ATP5F1B, GADD45A, CNOT6, GCSH, CCT2, SF3B1, SAMD9, SNX27, ZFHX4, MON2, ANKRD28, MS4A2, ZBTB5, ZBTB38, SMIM24, MDM2, OBSL1, MAT1A, PRKRA, FYN, KIF7, SHF, AQP8, RCBTB2, TLR3, SUSD3, PAPOLG, ATP8B1, MAPDA, WIPI1, GAPVD1, KMT2E, PIP4K2A, RPL29, NF2, KRT19, ZKSCAN8, KDM6B, CD1A, HSPA9, RNPC3, TNFRSF1A, HSPA2, TRAF3, RORA, KCNN3, FOXRED1, MCM2, IQGAP3, CUL1, CXCL13, ADORA1, TPM1, CDC16, IGF2BP1, VMA21, VDAC2, RITA1, GOLGA7, NYAP2, TCN1, SFRP4, PLTP, REEP3, DDX60, MRPL3, DNAJC21, SMG6, E2F6, TTR, NIPAL2, KCTD7, TTBK2, SETD7, SLC5A11, GUCY1B1, MINDY1, DNAJC2, PPP1CC, MYO18A, SEC24C, SELENOT, ECPAS, CRELD2, GDPD5, SCAF11, C16orf89, ADGRG6, OBI1, PPP1R11, SULF1, POLQ, LYL1, GALM, PDHA1, KAZN, MPP7, CEP162, PPP1R8, CA14, PNCK, PLAU, KLF13, CLOCK, COPZ2, POR, MZT2B, KLF15, TRPC1, PLCB1, FOXK2, MED14, SKAP1, NTF3, VPS37B, FBXW7, PRDX5, CDKN3, RPL10, GCH1, UQCRC1, CYP27A1, EXOC4, BPIFB3, SLC30A9, VMP1, SCG5, SH3YL1, PPP1R14A, ADAM8, BOK, SLC39A14, FBLN7, MAPK1, ZNF449, RPS6KA5, KIF23, CCDC68, BTF3, ETNK2, NUDT21, EID3, DES, SLC35H1, PITPNA, ATP5MC1, HDHD5, SH3D19, MAP3K5, ITGB6, RRS1, IFNGR2, ITIH3, TMEM134, NABP1, PSMC6, FMO1, RTN4R, KAT8, MSANTD3, SH3GLB1, AGT, TNNT1, PRKD3, LONRF1, SEC61A1, PGAM1, MRPL50, CCSAP, LMAN1, EYA3, SDCCAG8, TCEAL4, C7, UBE4A, PLEKHM2, CALCB, RAD23B, LRRC71, FYRD1, LY75, ATL2, CYP26A1, KCNA1, VSIG10, CHD1L, ANKHD1, HOMER1, LRFN2, IFT122, DBNDD1, EGLN3, SUMO2, CRELD1, FOXN2, SRGN, PCLAF, ME2, CXCL12, PPP5C, MBP, TMEM120B, FBXO21, IFRD1, PDS5B, MGAM, CLINT1, GNAS, RFC5, IGF1, E2F3, CGN, GIT2, DAP3, SLC31A1, SOSTDC1, COQ3, MYBL2, ANGPTL1, C1QTNF4, REEP2, ENPP1, DHRS7, AKIRIN1, APBA2, AKTIP, R3HDM1, TUBA1B, MLLT3, MYL7, CDK1, ATM, NAT14, VSIG4, GPX1, GLYATL2, ATP2A3, MATN2, LAMA4, TNFSF10, CASP1, DCLK1, OAT, CNIH2, EFCAB14, KLHL18, UBA3, DHCR24, SLC22A15, HNRNPR, HMOX2, CD70, SNAI2, KCNK1, ARHGAP6, SMCO4, PLGRKT, BDP1, C6orf141, HOXC4, PBX3, ARF1, RHOU, UNC5CL, WFS1, CCHCR1, CTNNAL1, SLC2A13, OSR1, PHLDA2, EDF1, ZNF169, FOXE1, SELP, SACK1F, MSS51, AFF2, MCM4, GHR, RABGGTB, ACTB, PSTPIP2, KIF21A, MPP1, RIIAD1, ERAP2, ELF3, SHC4, FOXF1, GREM1, ERRFI1, SYT9, TPM4, PATZ1, CLK4, CEBPD, SCAMP1, ETFA, ZMYM1, RPS18, IFIT3, KCND3, SMAD7, PGM1, HLA-G, IRF7, PTGS2, MARCHF10, ZZZ3, SLC38A1, TMEM120A, SLC25A15, MSTO1, INO80C, FBXL7, ONECUT2, ATP5F1A, UNC5B, TMEM98, TEX264, COX17, SLC25A20, IGFBP5, TESK2, YWHAG, NAV3, MYB, ITSN2, SMIM5, RGS13, SLC5A10, BACC1, ZFPM2, P4HA3, GPX4, RDX, NCKIPSD, SPIDR, F9, VPS53, ZRANB1, ARL4C, DCBLD1, PPP2R3A, ACO1, FBXL4, STN1, RDH10, TMEM108, HM13, GGPS1, CTSB, EPB41L1, RAB24, HMG20A, MEAF6, CWF19L1, NACA, RIMKLB, MGAT2, NANOS1, APOE, ANAPC13, ECT2, FBXO33, KIAA1328, ANP32B, LNX1, DNAJC3, UBR5, PPM1A, ICAM1, SHARPIN, VEGFB, DPEP1, CCDC62, ELAVL1, ZDHHC7, MALT1, DEGS2, STRA8, SLC35G1, SGSH, SORD, FBXW9, TTC9, GATA6, TMEM125, SCARA5, MUS81, CPEB4, RAB3GAP1, DDAH2, CCDC120, FAM220A, MGST1, JAK1, LLGL2, RHOF, MSRB1, SLC2A1, PGBD1, ZDHHC15, SPSB2, LGR4, APOBEC3F, MSH2, MPPED2, DET1, EFCAB5, RPS3A, GLRX, RNF10, SIRT3, RCOR1, CHST8, GLP2R, PIGR, PDE6D, UBR7, SDHA, ITM2B, SEPHS1, MYLK, TNNI1, MRPL4, PRPF40A, GPA33, MMRN1, F3, SLMAP, OSBP2, BID, APC, COL1A2, DUS1L, DUSP16, RXFP4, TRD, GOT1, SLC30A1, ATP2A1, GK, PCDH18, SVBP, ZNF277, CGREF1, CSRNP2, TRIM14, OTUD4, SEC14L2, ZNF532, RTN3, DDX20, CCDC124, LDLR, MLEC, REDIC1, TDP1, ARFGEF1, PET100, NSMCE4A, CBLB, MFSD2A, ESRP1, SENP5, HRH1, TSLIG3C, PSPH, SLC67A1, CAMK2D, LMO7, NADK2, UCP2, HPRT1, UBE4B, TMEM100, GOLPH3, DUSP18, GPR157, GRSF1, BMAL1, JAGN1, CHMP4B, NECTIN2, EXOC1, TSPYL1, CPT1B, ADAM15, BTC, LAG3, TNFAIP6, MYO1D, NPC2, CDK3, LPL, GBP1, SLC19A1, SREK1, RFXAP, CDC20, LMAN2L, ABCA1, ECRG4, LYSMD3, SLC25A37, BRI3BP, SULF2, MIA2, FLRT3, ZNF572, VPS13A, PDE4DIP, GPSM2, FCGRT, BASP1, TBX3, C1orf54, SLC38A9, MEST, FAM3D, SNX24, AMMECR1, SLC45A2, EXOSC2, RECK, SGCG, DNAH10, USP15, PDGFC, B4GALNT1, PRKAG2, ALCAM, SERPINE1, BMP3, PLS3, ATAD2, LRRC8A, DZIP1, SEMA7A, CLIC6, PTGES2, NEK7, GPT, USO1, FKBP8, SRSF12, FRAT2, SLC8A3, ST6GALNAC2, CMPK1, TRPS1, TRIP6, NAALADL1, LEAP2, PACS1, TCIRG1, STXBP6, HLA-A, MIMS2, ZNF428, ITGB1, NDUFA5, ATP10B, HAS3, PROCR, C9orf72, SLC24A4, DNMT3B, PRDM1, UNC5C, HAPLN3, CTSD, COLEC12, SEC62, BIRC6, PTGES3, DAB2, DDX46, CDH13, ARHGAP28, CPNE6, EFS, HIF3A, HADH, ASGR2, SLC7A4, SDCBP, ARGLU1, SELENOS, PDIA4, AHCYL1, GAPDH, NSMCE2, DOCK4, HTRA1, SNX33, HNRNPH3, KCNJ3, ACTC1, STIP1, MYH7, BBIP1, ARF3, KBTBD7, MEPCE, B4GALT3, VPS54, HKDC1, HLA-C, EPB41L3, SMPDL3B, FAM13B, BAZ2B, GNL1, SCP2, PIK3C2B, IWS1, BMPR1A, UBTD1, SRSF7, SFSWAP, POSTN, MELK, DXO, ITPR2, HEXB, FABP4, PREX2, INTS3, PTGS1, MLPH, FABP1, NLRP12, PFKP, MEX3D, TTC39A, RGL2, RBM4B, GLT8D1, MSH5, RTN1, SLC25A4, FAM131C, DND1, TYROBP, KLHDC10, MADCAM1, IGDCC3, AGPAT5, CEBPB, CCL8, MED11, GORASP1, NIBAN1, RASGEF1A, HAUS1, PFKFB3, COMT, HLTF, SLC6A1, SMARCA5, GSK3A, TTC13, C10orf90, COL6A5, STAT2, CYB5R1, GAREM1, TNPO3, NT5DC1, PTH1R, HNRNPM, NRXN1, S100A14, ENOSF1, FHL3, WDR91, PTPRA, APOB, ATOSA, PHF10, LIN7A, LDHA, LAP3, PLAA, PDE3A, ZDHHC9, CD99, TP53INP1, GLTP, STK38, MAT2A, SLC30A10, ATP10D, HSPA4, RFTN1, COBLL1, DDR1, NTNG1, SPINK4, SIPA1L2, ASXL1, TLR9, TNK1, DHX35, ATP6V0A2, CNTN3, ANTXR1, INPP1, FYCO1, PAK6, HSD17B7, VDAC1, RRAGD, ROS1, STT3B, SNX22, MYO1E, UTP6, IYD, LACTB, EIF4G1, RUBCN, KCNE3, GTF3C4, USP21, DBN1, MTERF2, ATXN10, CLDN5, VPS28, CSNK1E, STK17B, ATP2B1, GDF15, SFT2D2, TUBA4A, DDX17, AKR1C1, P2RY2, RSRC2, FXR1, IFNW1, TBC1D10A, RAD51C, ARMCX2, ADAM10, SULT1C3, ACAT1, MRPS6, PATJ, MMP9, VWCE, FNDC4, CACNG8, TP53BP1, RPL23A, LGMN, TREML1, XPNPEP2, SPTSSA, NRDC, DENND2D, ZNF333, ABHD17B, FGF1, YPEL2, PFN2, PBK, SCAI, CLCA1, SRSF2, TMEM127, KAT6A, CCRL2, KIAA0319L, B3GNT3, IRAG2, MAD1L1, DDX49, LGALS3, BEND7, APELA, SLC5A1, MSANTD2, RBMS2, SESN1, PLA2G1B, SMC3, TUBB3, RPN2, PGD, CTSV, AKAP12, WDR37, TMEM47, SUMO4, SDF2L1, UBQLN1, PPAT, MTUS2, DENND4A, GIN1, GNA14, MYO5B, CTNNA2, ACAA2, GAB2, LCT, SLC25A42, SCML2, DOP1A, ZNF22, RPA3, HMOX1, ENPP4, RUFY3, TMEM220, SORL1, CALM3, STAU2, SNX10, NBEA, SLAIN2, LMCD1, SRSF10, RPL32, PSAP, OIP5, PTPRH, RPLP1, CA11, THY1, AMN, GFPT1, PTGFR, RAB4B, SELENOO, DLG5, SART3, B3GALNT1, BNIP3L, DYNC1I1, PDE9A, RAD51B, ECHDC3, TCF19, PLEKHA8, RBP4, CAST, TM9SF3, PDE4B, ADAM9, NT5E, SAP30BP, H3-3A, UIMC1, ITGA9, PPP1R15B, SRPX2, FAM107A, SCYL3, BAZ1A, FMNL1, C4BPB, LTBR, NEK5, FRK, CYTH4, DACH1, RALGAPB, LPCAT1, PHKB, PKIG, PKD2L2, BAMBI, C6orf163, MORC4, PSMB10, PTPN12, MAPK10, MAFB, HIPK1, NUAK2, TMED5, SLCO1C1, FUCA2, TAF1L, RASGEF1B, CFAP276, HLA-E, SLC8B1, TERF2, ACE2, ELMO1, PGLYRP2, CDK2, PDZD8, RPS28, TRPM8, CHORDC1, DCAF4, BAG3, SCML4, PSMG1, SF3A3, ERBB3, SEC23B, SH3PXD2B, PTCH1, RPS11, MUL1, PPARGC1A, ZHX3, TUFM, S1PR5, IL4R, ZFYVE1, CANX, MCTP2, SERPINF1, TRA2A, SNX25, SAAL1, TMEM236, THSD1, CFLAR, PRIM2, DKK3, TOMM34, FAM13A, IDH3A, GPR153, CKMT2, TMEM182, FXR2, SETD6, DNAJC1, OPCML, SACK1B, NTS, RPL37A, DNM1L, ZFAND5, RIMKLA, FNDC10, RAB27A, MCL1, SLC44A4, MACROH2A2, GJB1, HELQ, FMO5, SYTL4, IGFALS, NOG, C1orf226, ANXA7, IHH, MPZL3, SPART, PRP4K, RPN1, XIRP2, NDUFB9, FGF9, MTDH, RAB11A, TSPAN6, FANCI, SERP1, BAIAP2L2, RTN4, S100A4, FRMD3, IRF6, RPS6KB1, ZNF791, KCNAB3, ADA, COX11, MUC5B, RPS2, PTPN13, CCNB1, UBQLN2, TPD52, EGFL6, SORT1, PIGU, ZBTB10, FERMT2, RAD51, CALU, TNFSF15, CCR9, ALG9, HOMER2, BLOC1S5, SRSF3, ERGIC3, TUBB2A, IFT80, HSPA8, VILL, NMU, APLP1, RAPGEF5, RNF115, HEMGN, RPL18, PLEKHM1, SMCHD1, TMEM53, TBC1D15, TAF1, C6orf62, FHL5, OVGP1, DYM, FGFR1, DLC1, GMDS, MAP2K1, XIAP, PPIL4, PAH, SOD1, CLPTM1, NEDD4L, SLC7A10, PHLPP1, N4BP1, SMG7, CHAC2, SULT4A1, HECW1, HDAC3, PDLIM3, RCAN2, AZI2, ATP5MC2, PDZD2, SLC20A1, PTPN2, CTTNBP2NL, CDK2AP2, IL1B, POLR1G, RPS6, APEX1, MFAP2, PLEKHN1, CTSL, SORBS2, OGA, HSPH1, CAV1, CYP7B1, TRIM13, IL11RA, ARFIP2, BCKDHB, NME3, ANKRD26, CRISPLD1, CGAS, F2R, WFIKKN2, WNK1, SNX6, FYTTD1, SEC24A, VDAC3, SKA1, CSNK1A1, ZC3H6, SUCLA2, ZNF134, ANKRD13A, APOC3, SLC4A4, CIB2, TNFSF13, KDM4C, GDPD2, MACIR, KRR1, KCNC2, CHSY1, PHLDB3, EHF, MGAT4B, HSD17B14, PIKFYVE, RNASEH2B, ZRANB3, RNH1, IPO5, LRATD2, RPL6, CETN3, SLC39A4, CARD9, KLF10, GLG1, AK4, RTRAF, RBM5, ITGA6, PCGF5, KLHL5, CDC42EP3, BTRC, FGD4, EPHA7, KLHDC2, MBIP, MTCP1, TMEM139, ZKSCAN4, RMDN1, RACGAP1, ZFP92, E2F5, H2BC5, DPP4, SUSD2, ZNF3, PTRH2, STAT1, PRDX2, ACKR1, ARHGAP18, C6orf136, CD274, LITAF, BMERB1, MAN1A2, GNRHR, FASTKD4, ANK3, PDX1, ARID4A, SPDEF, CCBE1, CSRP2, CSDE1, GABBR1, CISH, LYAR, CFAP126, ZBTB26, ARL1, NES, SLC30A7, HOXA3, NPAS2, PSRC1, R3HCC1, TBPL1, PPOX, AUP1, CDKN1A, ZCCHC3, PLSCR4, GRIPAP1, ARL2BP, ZBTB7A, TUBB6, RPSA, ADAM11, GOLGA4, ETV1, CTTN, SPHK2, C14orf132, CAP2, CCS, SMPD3, PDIA5, XPO1, COL14A1, RPS15, SERPINE2, LYPD1, NSF, PRKCA, DENND5B, TRPC4, HDAC1, CEP55, ACSL4, SGCE, CPE, LARP4, ARAP2, EIF3E, ABCC3, KDM7A, MAL2, UBA2, ZNF268, RAB7A, PLAC9, SIRT1, CACNB1, ZFP28, HEMK1, GALNT1, BNC2, FAM3C, RAB27B, FAM186B, IFI35, FBXO9, ADSS1, CD1D, SEMA3E, CNN2, PCK1, HECA, UBTD2, RIBC2, MYO5A, FDPS, MGA, DNAJC16, UBE2O, MMGT1, CCNB2, PDK3, ANXA1, NCMAP, FGD6, TWF2, TMEM50B, RFLNB, ADSS2, PIMREG, POC1A, B4GALT1, RNASEL, CIAO2A, TRIM59, AMPH, UBIAD1, FAM169A, SHPRH, STIMATE, THBS1, POLG2, INA, TEK, DEGS1, MRPL45, ATL1, SAYSD1, MRPS27, REG4, PHF21A, APOM, MEOX2, CLEC3B, SCARB2, TMEM168, HPX, AHCYL2, H3-3B, STK24, TAGLN3, PEG10, DCP1B, VEGFD, SRSF4, KIRREL3, LY6H, EXT1, RB1, VEZT, TMEM222, CKMT1B, ARHGAP11A, UBR3, CCDC80, NPHP1, HLA-B, TCN2, MIEF1, GDNF, VWA7, HSPBP1, MYH10, STMN1, BTN1A1, EXPH5, SH3GL3, RANBP3L, CTDSPL, DOCK8, FOLH1, RPL11, DIS3L, MAP4K1, HOOK1, CDKN1C, BHLHE41, ZBTB16, MAP3K13, DMXL2, NEO1, FAM241A, CDON, SACS, ZNF711, TOR1AIP2, SLC7A14, ZNF189, RPL7, KYAT3, TXNRD1, SIGIRR, DCN, MRAS, RUNX1, TMEM175, NIT2, PREP, TMTC2, CD52, CCDC60, MERTK, STAU1, INPP5F, TIA1, ZC3HC1, NFYC, TMEM237, RBM39, SLC26A8, NLK, NIPA1, SLC9A6, SLC22A4, MAP3K1, RALBP1, SSR1, CTSW, TUBE1, TADA1, FTCD, BLTP3B, ZFP2, CREB3, SPEN, EIF3L, SYDE1, GNA11, MRPS12, CTH, PDE1B, PHKA1, HMGB2, ACBD5, FKBP5, ZC3H8, SPINT1, FXYD6, GLS2, PRR14L, CERS4, NME7, SMARCA1, RETREG1, CRTAP, PLEKHG2, MLLT11, RBMX, AGBL3, SYCP1, PLOD1, AK1, GSE1, PRELID2, KIF5B, KLHL3, ASPN, LRP5, IDH1, C9orf152, SPATA7, CDKN2A, TGOLN2, ZC3H11A, SLC7A6, MUC20, PDIA6, ZFTRAF1, MALL, AVIL, ARAF, MYCBPAP, VASN, HAND1, PCOLCE2, ZBTB37, DDRGK1, RAB31, EXOC6B, LHFPL6, PGM2, MYRIP, ZDHHC3, PREB, CCR1, ZBED5, ASPHD2, CSNK2A1, HOXA5, STT3A, CASP7, CRTAC1, WFIKKN1, SNTA1, COXFA4, UPP2, AGA, PIGT, STX7, NGF, ITGAV, IRS1, VTCN1, MTHFD1, DHRS1, ETNK1, CLNS1A, ID2, RAB8B, LRRC59, EFHC1, GNAZ, TCP1, CAPN10, TCTN2, VSIR, SLC11A2, HFM1, EGFL7, ZFYVE27, SPAG1, TRAPPC2, PSMC5, DAAM1, ZNF184, DESI1, CD300LB, NELL2, DNAJA3, PCGF6, RRAD, ERAP1, USP34, CDCA3, DAZAP2, RPL36, CNRIP1, AGPS, HHAT, CSN1S1, SLC9A2, RPL23, MT-ND3, SSR2, ABCB11, CCL5, NASP, CTSF, HID1, PI4KA, CBX4, GK5, FADD, VAT1, EIF3A, NRM, ZNF260, TMSB10, FEZ1, GLMN, SMARCB1, THBS3, SLC22A1, COL8A2, KRT20, SLC71A2, KL, BAG1, BSG, ASCC1, SLC28A2, PLCB3, TBXAS1, TUBA1A, CABIN1, NPEPPS, MBD2, SOX6, LAMB1, GCOM1, KMT5B, GULP1, RIMS1, VCF1, MAB21L1, CFL2, NFE2L2, TAOK3, BPIFB1, GUCA2B, DTL, GRK4, SPIB, CDH16, DUSP12, ZFP42, B2M, HSPA13, PRR3, NREP, SLC25A28, PROS1, PDYN, GLS, SET, HMGN2, MRPS22, FAN1, TRIM67, EBI3, LDLRAD3, ODC1, FCF1, AMY2B, GNB5, IGFN1, DLEC1, ST7, RPLP0, ATG4D, MDFI, NECAP1, DCUN1D2, MYO7A, DNAJB11, EDEM2, FAM174C, GJA5, ANKRD9, RAPH1, UFD1, NCOA6, ADM5, SUGT1, BMPR2, GPRASP2, TEAD2, RPL8, MRPS18B, HNRNPK, HSD11B1, ARRDC4, MARK2, IQGAP2, DMD, S100PBP, NEURL1, ATF6B, EIF4A2, PLPP1, SEC14L1, PIGC, TGFBI, GPD1, ACLY, CTSC, DDX18, ACAN, CRMP1, CD14, SLC4A2, DDX21, CDC37L1, SLA2, IGF2, CDYL, RPL18A, MAGED1, SYT17, BAG6, RIDA, SNX21, PUF60, CBX8, C4BPA, SSU72, SERBP1, CRISPLD2, HAND2, BOD1, LRRTM3, ANKRD10, NAP1L5, CYC1, SLC26A7, L3MBTL2, SLC24A2, FKBP3, NQO1, MYO1A, INSC, ANPEP, PHETA1, DMAP1, TMEM200A, VPS16, TC2N, GMPS, HMGB3, C2, ACTG1, LRP10, GAL3ST4, CDH1, ACE, ABLIM1, NDRG1, CAPNS1, HPSE2, TNFRSF11A, PLAGL2, NR5A2, NRCAM, GRIN3A, LRPAP1, ODF2, CKS1B, RNF149, BCL2L11, PARK7, TPBG, TCTN1, INS, TMEM158, SLC27A3, GSTT1, TULP4, CNOT6L, CTHRC1, IFI30, SCCPDH, CCND3, NFKBIB, PXK, PEX1, SEPTIN11, TEX12, PSD2, MRPL58, UPF1, STK38L, SEC22B, TTC17, SLC25A44, RRAGB, TMCO1, ELOVL1, MARCKS, PRLR, DDX3X, ATP2A2, PPP1R12A, RAB38, DPF3, PSTPIP1, GSN, ARF5, EEF1A1, MGME1, ERO1B, MTHFD1L, IL1R1, TNNI2, UBE2E2, ATIC, FAM227B, FARP1, ANXA2

Column: 12864_2017_4001_MOESM4_ESM.xlsx-Sheet1-Unnamed_26
Genes (1184): KIF2A, TJP2, CNPPD1, FCF1, USP47, NAP1L4, ZNF34, PPARG, EIF2S1, C11orf71, CLEC14A, SLC30A2, KIAA0930, GNL3, AMOTL1, SMOC2, ARSJ, ZNF25, ITIH1, MAP10, SGCG, DOCK9, TMEM263, MCM6, SS18L2, NSD3, CSF3, MAST4, POGLUT1, RPP40, SDS, QTGAL, ATG4A, COX5A, ZNF268, ELP5, STON2, PRPF38B, GIGYF2, CCNG2, PACRGL, PAFAH2, XIRP1, CLEC12A, ATP13A3, EFR3A, GRM1, HIF1AN, MED4, MPC1, FABP3, XCR1, MACROD1, TMPO, KIF26B, GRK5, BDP1, CFAP418, FAM133B, ANKRD49, SARAF, SPX, NBN, ZHX1, KLHL7, DYNLT3, KCNJ9, INTS11, LAMP2, MT3, TMOD3, NCOA6, MOG, TBPL1, TGS1, NUP160, SCUBE1, ATXN3, SHANK3, BTD, PIGQ, HNRNPUL2, TSPAN7, CIMAP1B, CPXM2, STX16, RNLS, GCAT, DNAAF2, INTS7, WIPF2, CLTRN, PLK3, PDCL3, BRK1, RASAL2, AFF3, TRAM1, WASHC5, PHACTR1, MIMS2, NFIA, ATRX, SHISA2, RXYLT1, ATP7A, TMTC2, GRB7, C6, MAP7D1, EYA2, DDX20, MED27, SUCLG1, DYNLT1, RAB8B, WDR26, FAAH, SLC35A5, KIF3C, CREB1, LGALS7, ZNF211, NUP188, MT-ND2, FDXACB1, BAALC, ANXA4, CYP2C8, SLC37A3, ATP5F1E, RALA, AHCTF1, RRP9, ACAT2, SDHD, RANBP1, CMTM3, GRAMD1B, JAK2, LSM3, WDR3, SETDB2, SYT13, USB1, ABCB8, ATP10D, TPMT, ALDH18A1, ITGB5, DGCR8, NOP2, EYA3, SLU7, ZRANB1, CAPRIN1, EFNB1, PCK2, FAM168B, VRK3, GALK1, C2CD3, GNPAT, PTGER3, IL6ST, LTA4H, SHROOM2, SLC1A1, ZNF410, UPF2, MYL12B, SLC67A2, SLA, TRUB1, AMOTL2, FITM1, NHEJ1, CYP2C19, RAPGEF4, FABP4, CAPZB, PRMT6, COMMD10, APLP2, PRKD3, KRT4, NOX4, SMC1A, VAMP4, METTL16, PIGB, RIOX2, ACSL1, SUPT7L, INA, MOSPD2, KDM6A, EP300, TBCCD1, AIMP2, FERRY3, SLC16A4, NAXE, AKR1C4, HOOK2, NKTR, MTCL2, TMEM242, CREB3L2, SETD3, ADGRE2, YTHDC2, PLEKHD1, CCL14, CCNE1, UGCG, ACKR5, ENO2, EFNB3, ABLIM3, PLCL1, PCM1, RHBG, LDLRAP1, PLEKHA8, PPIL2, SUMF2, BFAR, TRPT1, TMEM106C, ARHGAP29, RDX, CPAP, RAB3GAP1, ATOSA, HK2, DYNC1LI2, COG5, SATB1, PTPN1, DDIT4L, ANAPC7, SLC6A1, CKS2, ALG14, MAGT1, PIK3CG, AVPR1A, ANXA7, SF1, SLC18B1, NPAS2, SERAC1, EI24, DNAJC7, MT-ND1, TRPC1, WARS2, OSBPL3, ZMIZ2, ZNF655, DCPS, HLX, BEND5, GAB1, CEP43, SOD2, MFSD12, NASP, AGXT2, RAD21, ABT1, TTC32, FRYL, TAP1, APP, ARHGAP26, TOR3A, PHF11, MYH15, TMEM72, AAAS, UBE2V1, KPNA2, PHYHD1, CEMIP, NARS2, FAM199X, ICE2, KLHL27, SASH1, ESR1, NOXA1, MSS51, TUFT1, HACD4, MATCAP2, GTF2H3, ZNF287, POLR1D, SCO1, BLVRA, TMEM132C, XPR1, THTPA, TTC39C, SMAD6, SACM1L, LIN9, PSMC1, RAC3, AGL, PLCG1, DYNLL2, HLA-DRB5, IFNA17, SMUG1, NPTN, CSNK2A2, MSRB2, SMAD4, DENND5A, CEP78, FKBP9, PIGT, DENND2D, PIPOX, ARHGAP10, SIAH2, ACOT6, LRRIQ1, FLT1, TUFM, FHIT, RPS3A, SSR2, C1orf115, MT-CO3, SEC61A2, CYYR1, IVD, SLX1A, PAPOLA, PAAF1, CAST, PYY, TMEM42, UVRAG, ZNF644, BBS4, RFLNB, NUDCD2, SERINC1, CHST7, MBP, RAB3GAP2, DKC1, FANCG, ERMP1, ASB3, RCOR1, CRYBB2, ELP2, LYRM1, SPEF2, TGFBR3, TMEM177, NEK3, FBXW2, ARMH3, PPP4R1, MYBPC3, ENTHD1, MMRN2, SGPP1, ANAPC13, DOK4, CYP2C18, CD36, P4HA1, CEP83, CALD1, LDAH, CFH, COX4I2, RHNO1, HMGB1, EPHA3, NRDE2, MSH3, NR3C1, ITGA6, TTL, TG, SUV39H2, TOX4, FANCL, ANAPC5, LCAT, HSPA2, SHC1, TGFBI, PEX6, SYNPO2L, NIP7, VMO1, MRPL18, MTMR1, WDR75, ARHGEF26, HSPA8, ASAP1, CYBRD1, SAMD12, GCNT2, NTNG1, CCDC3, DCUN1D4, ATP2C1, HEY2, ST8SIA4, RPL7L1, CX3CR1, ACO1, HP, RRP36, ITLN2, NOC2L, LSAMP, GPM6A, STC2, GASK1B, TMEM87A, ABCG2, YWHAZ, CETN3, BBS9, C3orf52, CRYZ, ARSD, MFAP1, CREG1, TBCE, STX18, LRRC75A, CASQ2, DNAJC9, WDR59, KANSL1L, GPATCH2L, SYMPK, MSR1, MT-ND4L, AIFM2, RHEX, UBXN7, MBTPS1, WFDC3, ZC3H11A, CABYR, ACADM, FBXL20, INPP5B, MRPL42, DYNC2H1, CCDC86, NEMF, DESI2, WDSUB1, FAM241B, RASGRP2, DPH3, PPP4R3A, DGKQ, HOXD3, SYNGR1, MRO, TALDO1, ACTL6A, GLUD1, SPMIP4, MARCHF5, HUS1, TMEM47, SMIM11, NUDT15, DOP1A, TIMM22, MED13, ALPK1, SH2D2A, PHF2, ZWILCH, RCN1, TMX1, ACOT13, SPRED1, FOLR1, CHFR, NR1H4, CS, ZNF7, ARID4B, RHOJ, ANKRD44, OR6B1, COMP, ZFY, FTO, KDM2B, RPP30, EXOC2, MGAT1, CLUH, GABRB2, SYF2, ZKSCAN1, NAA15, DDB2, PROM1, NOP53, AAGAB, SLC9A4, ANKIB1, SLC38A3, SNX10, RFX6, RAB20, SYS1, TMEM176A, VPS26B, NEO1, BTRC, MAPK8, MS4A6A, RNASE4, ANO3, SLC35D2, BCCIP, TEK, SIRT5, VPS53, SLC25A12, MYH9, TBC1D16, EFCAB7, TUT7, SLC19A1, CDC42SE2, RASA1, KCMF1, TOR1B, SVEP1, AHR, MYCN, CSTF2, PPP1CB, PTTG1, FXN, PXDC1, MGST3, ARAP1, APOOL, PM20D1, LRRC37A, SNX16, EIF2AK2, TMEM119, PRNP, DNAJC17, NCAM1, GGACT, EBPL, PAX7, MUC20, OVOL1, MALRD1, TAF13, MT-CYB, TOR1A, EAPP, USP3, FBXL4, PGGHG, ENTPD1, ALG2, RCC1, NLE1, FAM114A1, WDFY1, PANK3, CPT1A, PHRF1, RASGRP1, KIF1B, TRAF6, AKAP11, PINX1, PBDC1, MFSD11, PHKA1, RERG, TSR1, SLC25A32, HMGN4, HMCN1, CCDC134, FRA10AC1, TNFAIP3, CSN1S1, SULT2A1, PIGG, USP9X, NBEA, ZMYND8, KDM5B, SMDT1, ITGB1BP2, OGFRL1, DENND1A, GNPDA1, ZNF609, YWHAH, UBA5, ACE, CNTNAP5, VRK1, RPL35, POLN, C21orf91, NUDCD1, HNF4A, MYB, NSRP1, DMAC1, APTX, TBP, RIN3, ATP2A3, UBE4B, SCCPDH, CREB3, SERPINI1, PBX2, RINT1, TRMT13, ZNF511, RUFY2, TRIM4, CHMP7, RAB35, TRIM46, TMEM33, GALNT2, BCL2L2, EOGT, PRDX3, TLL2, SCFD1, ZNF276, SLC12A1, SPCS3, ACO2, CSTF2T, ACP4, ANKS1A, FBXO24, HSPA4, GCK, CHODL, PTS, FBN1, FHL1, TOPBP1, FOXO3, FAM234A, AIMP1, MYH3, MASP1, SGK1, SIN3A, CCL15, BMPER, ANAPC16, RTP4, GSTK1, MIS18BP1, INSIG2, EGFLAM, PCNX1, N4BP2L1, ZNF256, SECISBP2L, ALOX5, SEMA4G, GRAMD4, SMYD2, CD96, IFITM1, IK, CCDC91, CDC5L, NFATC1, MERTK, ABCD4, DHX57, MARCHF6, MT-CO2, TRIOBP, AGBL3, EBAG9, MLYCD, CDKL1, CHMP4B, STAM2, DDX52, FAM219B, MTG1, CLN3, PDF, MYRIP, RPGR, GREB1, CRISPLD1, TOB2, AKR1B1, TANC2, MBOAT7, PIK3R5, SLC46A3, FGL1, C5AR1, ZFP64, PARG, IQSEC2, BTC, PRMT3, JAG1, PKHD1L1, LBR, H3C1, KCNA5, AIRE, DYM, COQ6, GMEB1, SLC19A3, IYD, TTC38, SQLE, PLAAT5, SIRAL2, NCEH1, CES1, ARL6IP5, MRPS16, WFDC1, CUX2, PRXL2C, WDR5B, ADTRP, MFF, SMG8, SH2D4A, AGBL5, SAMD4A, INVS, CCDC172, LDB3, PDZRN4, PIK3C3, ECH1, TMEM176B, PGBD5, ADAM23, CHST9, FGFR1OP2, KLF1, PTCH1, ILF2, TRDMT1, UQCC1, KATNBL1, CLIC5, SLC25A19, IL10RA, WASF1, TOMM40L, STAM, LPIN1, ZNF292, MAP2, IFI44, DCAF4, SYNRG, TMEM181, DRG2, ESCO1, NLGN3, LSM6, PPIA, KCNQ5, SLC10A5, CEP152, UTRN, ITIH4, UTP18, DHX8, NEK1, TRMT10B, GTF3C5, ARPC2, LYSMD2, PIAS2, PPP6C, TMEM68, CTRL, ALDH7A1, BTBD1, PLXNC1, KIF3A, NEK6, UBE2G2, SLC3A2, TUBA1C, WWP2, CD101, AP2M1, NIBAN1, KIT, HAUS7, TRAF3, TTC17, FGF12, SPRR2D, SLC4A7, EFHD2, LPIN3, CDC42SE1, GPR83, TRIP4, PDPN, PPP2R2C, CCT5, TATDN1, WBP11, ZNF583, SRC, SPIRE1, RCOR3, BRD10, TRAK2, ACADSB, FZD8, PAK2, TIAL1, CEBPZ, WIF1, PDCD6, PCMTD1, PEX2, NSD1, FNDC3B, ITGB1, HNRNPH3, POLR3D, AFF4, GPI, ERGIC1, PGAP2, WDTC1, COPA, ZFX, S100A10, NRAS, NXT2, MT-CO1, CKM, SEC24A, SERPINB6, LSG1, SLC25A26, DNM1, COX19, RPS25, CHPF, DDX46, PARN, ANKS4B, TPD52, PUS7, CALCOCO2, FBLN1, TMEM45B, TECTA, UST, DIAPH2, TRHDE, ASB2, ATP8A1, NCKAP5, NANP, MYO1D, SRL, TET2, PRCC, POMGNT2, TMEM107, ADORA3, SHCBP1, PRDM4, MT-ATP6, CPSF3, NEIL1, CCBE1, AKR1E2, TFCP2, RAPGEF2, UFD1, IFIT2, NME2, ANXA3, NUP205, ALDH1B1, PTEN, CEP120, CIZ1, TRA2B, NEK11, LUM, SKA2, TFAM, S100A7, KCNAB1, ALG11, LEPROT, PIP4K2A, BAIAP2L1, ASPDH, PARP11, SSX2IP, FARP1, BACH1, GSTA2, LAMTOR5, PRPS1L1, LMBRD2, CLTC, ABCC9, NUFIP1, FRMD4A, SLC23A1, ANKRD10, HSP90AA1, METTL9, SHQ1, COLEC10, DCDC2C, PLPP4, VPS72, TPRKB, KTI12, ACSL4, SFSWAP, POLD3, SEMA5A, MYL6B, COG2, GSDMA, CCDC71, FOXN3, DTNA, ENPP2, AOC3, CLASP1, SLC22A4, C6orf118, NDFIP1, SNX4, NR6A1, TOPORS, TMOD2, CPNE3, DDX18, GTF3C1, FASTKD2, CPLANE1, C4orf33, PPP1R2, DIS3, KCNJ3, TYW3, C2orf42, SDSL, SND1, ITGB2, AURKA, ZNF398, TCP11L2, RCCD1, ABCA1, PLEKHA1, COMMD3, IFI44L, NDC1, FBXO32, FUNDC1, SLC37A4, AHDC1, EIF2B1, BTBD19, KCNK5, TMEM108, ZNF618, SNORC, IWS1, TMOD4, DYRK1B, FANCA, ALOX12, FGD6, POPDC1, YIPF1, ATG7, CCDC17, HBS1L, WNK1, MIB1, NOTCH2, TRIM67, SALL3, IL13RA2, SORBS1, STAT1, PRXL2B, MTMR7, STXBP5, ASXL2, RBMS1, WIPF3, NSMCE4A, BCAS2, TEAD4, SLC6A3, CDK10, YAF2, TADA2B, PARD3, XYLT1, CDH15, CRADD, BCAS3, GRPEL1, TRAP1, MLKL, IL17RC, UBE4A, POLR3H, VPS39, TGFBRAP1, TRAK1, ATRNL1, BTG1, SLC6A8, ACAD10, HDAC8, ABRAXAS2, HS3ST3A1, UPK3A, ZNHIT6, ATXN1, ZNF280D, PTPRR, PACS1, SMARCC2, YARS1, PPP1R3D, PLBD2, CNTNAP2, SPHK1, TANK, TRIM15, TPTE, SPO11, EGLN1, WDR11, CRACDL, ANAPC1, TXLNA, ARHGEF38, DHX29, HERC1, TSPAN2, RFK, STX11, GSDMC, GP1BB, GBP2, DPY30, XRCC5, MAPK7, HMGCLL1, KLHDC10, ECHS1, CAPRIN2, PKM, IRF2, BCR, WDR19, LRRC3, TMEM106B, FAM53B, INTS9, SMAD9, RMND5A, F10, CSRNP3, NRAP, DSTN, EMC2, RPL21, ZNF114, SPATS2, LSP1, RPL12, SLC16A7, XKR5, KARS1, SHANK2, EIF3D, SPCS2, ABCB7, PSMB4, ZCCHC24, GABARAPL1, NUB1, VNN2, RNF19A, TTC13, RCN2, IDH2, NSD2, DNAJC11, APC, AGPS, PLPP5, CCL2, PSMB10, NDUFAF4, ELOVL7, KDM4C, CCDC24, DOCK10, PAXBP1, DLGAP4, MCAM, GNAT2, NET1, MYO7A, CBX1, GAPVD1, TRRAP, PARVG, MYCBP, CDC14B, S100B, GDF9, LCMT2, PGBD1, GALK2, ALG8, ZNF79, DLEC1, SGMS1, DEPDC5, F2RL2, PHKB, CPSF4, DNMBP, CLDN12, TFB2M, C19orf38, UAP1, SH3BGRL
